Paper: PMC12148856
Gene lists read by software from the paper's tables and supplementary files (Rummagene). Names were converted to human gene symbols, whatever the organism studied; row order is not kept.

Column: fimmu-16-1527817.nxml-Table_1-Unnamed_0
Genes (5): CXCL1 IL6 IL10 IL2 IL5
